Source: Rummagene, which extracts columns of genes from supplementary tables. Genes are given as human symbols even where the study used another organism, and not in the table's order.

Genes (5): C2, C3, C4A, C5, C6
Column: e-72-00947.nxml--C1
Caption: The cyclo­hexa­diene rings (see Fig. 4 **▸**)  Deviation from the mean plane of cyclo­hexa­diene ring (Å)C2C3C4C5C6

Paper: PMC4992912
